Source: Rummagene, which extracts columns of genes from supplementary tables. Genes are given as human symbols even where the study used another organism, and not in the table's order.

Genes (8): KLRB1, IKZF3, ACSM5, MS4A1, STAP1, INSL4, P2RX1, SCN7A
Column: fmolb-07-571641.nxml--Gene_symbol
Caption: achieved the best performance (Figure 3B). These genes and corresponding coefficients are shown in **Table 2**  Genes in the prognostic gene signaturesKLRB1INSL4ACSM5SCN7AP2RX1MS4A1STAP1IKZF3

Paper: PMC7546815
